Paper: PMC12009655
Source: Rummagene, which extracts columns of genes from supplementary tables. Genes are given as human symbols even where the study used another organism, and not in the table's order.

Column: v1.xml-Table_1-Unnamed_11
Genes (24): ADH1C ARL14EP CCT3 CDC42BPA EBF1 GSDMA HK1 HNRNPC ITPR1 KCNJ6 MICU1 MLLT10 NOP58 NPEPL1 NR1I2 PGM5 PHTF2 RANBP17 SEC16B SOCS2 TEX30 TLR10 TRHR ZZZ3
